Paper: PMC8642528
Source: Rummagene, which extracts columns of genes from supplementary tables. Genes are given as human symbols even where the study used another organism, and not in the table's order.

Column: 41598_2021_Article_2869.nxml--Unnamed_1
Caption: SP-A and analyzed the resulting eluates by liquid chromatography tandem mass spectrometry (LC–MS/MS) (Fig. **1**)  Eosinophil-associated proteins immunoprecipitated with SP-A by liquid chromatography tandem mass spectrometry (LC–MS/MS). Table reports spectral counts (SE) from LC–MS/MS analyses of eosinophil-associated proteins immunoprecipitated with SP-ANONOPRPS1PRPS2DNPEPKPRAKPRBMYADM
Genes (5): DNPEP MYADM NONO PRPS1 PRPS2
